Paper: PMC12838974
Gene lists read by software from the paper's tables and supplementary files (Rummagene). Names were converted to human gene symbols, whatever the organism studied; row order is not kept.

Column: cells-15-00153.nxml-Table_1-Myokine
Genes (7): AGXT2, CLCF1, FGF21, IL15, IL6, MSTN, SPARC
